Source: Rummagene, which extracts columns of genes from supplementary tables. Genes are given as human symbols even where the study used another organism, and not in the table's order.

Genes (7): RPS27 RPS25 RPS28 RPS26 HTR1E RPS29 FAU
Column: games_v12i1e58724_app2.pdf-8-Unnamed_0

Paper: PMC11269965
